Source: Rummagene, which extracts columns of genes from supplementary tables. Genes are given as human symbols even where the study used another organism, and not in the table's order.

Genes (12): CREB3L1, SP7, PLOD2, FKBP10, BMP1, TMEM38B, HTN1, SERPINF1, SERPINH1, WNT1, P3H1, CRTAP
Column: fendo-10-00924.nxml--Genes
Caption: gene mutations responsible for OI will be referred to only briefly in this article (**Table 1**)  Clinical and genetic subtypes of osteogenesis imperfectCOL1A1 or COL1A2BMP1CRTAPLEPRE1PPBTMEM38BSERPINH1FKBP10PLOD2P4HB§IFTM5SERPINF1SP7WNT1CREB3L1

Paper: PMC7026366
